Paper: PMC13521245
Source: Rummagene, which extracts columns of genes from supplementary tables. Genes are given as human symbols even where the study used another organism, and not in the table's order.

Column: v1.xml-Table_1-Antibody
Genes (10): ACSL4, ATG5, FTH1, GAPDH, GCLC, GCLM, GPX4, MAP1LC3A, SLC7A11, SOD2

Column: v1.xml-Table_3-Gene
Genes (6): ACSL4, FTH1, GAPDH, GPX4, KEAP1, SOD2
